Paper: PMC9585673
Source: Rummagene, which extracts columns of genes from supplementary tables. Genes are given as human symbols even where the study used another organism, and not in the table's order.

Column: ltaa008_suppl_supplementary_table_2.xlsx-Sheet1-VZV-specific_inflammatory_module_genes
Caption: transcriptional modules (signatures) to quantify the VZV-specific cutaneous immune response (Supplementary Fig. 1A and **Supplementary Table 2**)  Click here for additional data file
Genes (1115): ADPRH GPR68 TIGIT GBP4 SLC39A8 SH2D1B RHOH STK17A ACAP1 TIGAR FBXO6 ZNFX1 GRAMD1B EMILIN2 CD247 ISG20 TCN2 CCDC69 NEFL CEMIP2 CASP5 MS4A1 IRF7 DPEP2 NAMPT SLC2A3 CXorf65 IL21R KLRB1 DOCK2 GMIP CFLAR IL6 SIGLEC1 METTL21A DERL3 EPSTI1 ANKRD44 C1QB ACP2 PPP1R9B GBP3 APOBEC3A CD180 KMO SAMD9 ICAM1 PLA2G7 SP140L FLVCR2 KLRC4 GPRIN3 FBP1 KLHL6 CD68 CXCR4 SLC15A3 CHI3L2 CDC25B CXCL11 S100A9 PREX1 IL12RB1 IL18BP VAMP5 BATF2 IFI44L ARID3B TLR4 SKA1 STAT4 GYPC ENG SH2D1A IL12RB2 CCL4 RCSD1 OAS1 VAC14 MMP9 H1-3 SIRPB2 BATF PLEKHO1 IFI27 CASP1 ARHGAP31 NME8 NNMT TDRD7 LACTB CD38 GPR160 TCF7 SPOCK2 NFKB2 STAG3 MYD88 REC8 ZNF671 SLCO2B1 COTL1 CCR2 CXCL10 ELAVL4 KIR2DS2 DHX58 RGS1 MCUB TAP1 UBE2L6 CYB561D2 CCL22 PASK CBLN3 NRROS SLC8A1 HLA-DQB1 LILRB3 UBASH3A TMEM140 IRF9 ARL11 KIR2DL2 ARPC1B ERAP2 FMNL3 ERP27 OTULINL POU2AF1 IL2RA SLC32A1 CARD11 RTP4 RBM38 ADGRG5 LPXN RGS10 NMI HLA-DRA PPM1M LTA SMAP2 BTK SLC6A12 ADAP2 STAP1 FLT3LG SLC7A7 CXCL1 TNC BTN3A1 IL2 SELPLG C1GALT1 SLX4 DOCK10 DUSP5 USP18 CTSS ANGPTL6 EHD1 ABCD2 LRCH4 CFP RIPK3 LAPTM5 DRAM1 CCL21 TRIM69 IL2RB CD84 NCOR2 PLEKHO2 PSMB8 BTLA IL4R RAB29 ARHGAP4 PTX3 CCR3 LY86 KCNJ15 IL18R1 KIF21B OSCAR RASSF2 HLA-F CASP8 RIGI LAX1 PDPN GIMAP1 NCF4 MCTP1 LAP3 SERPINA3 HCLS1 SYT11 TNFAIP3 RESF1 GPR65 CCR5 LYPD1 FGR NMT1 TMEM71 CD163 HS3ST3B1 IGSF6 STING1 PTPN22 DOK1 SLC9A7 CD4 GBP5 KIAA0040 SYTL3 IL18RAP GAB3 SIGIRR CLEC7A GPR174 CIB1 LTB CBL CYTH4 CH25H KLRF1 CHN1 ITK SLFN13 STARD4 IKZF1 C5orf58 GZMH CCDC18 MUC1 MTFP1 GFI1 CTSC CD69 ME2 MAD2L2 FDCSP ACSL6 SIRPB1 SLAMF1 VNN2 LY96 TPK1 H3C3 DEF6 S100A3 TSPAN33 APOL4 FCGR2A SLC24A4 PLEK KBTBD8 MS4A7 PTPRC RNF157 MLKL PTGER4 PARP11 CAMK4 SLC20A1 WARS1 TNFSF13B SGTB SLAMF8 PLAAT4 IFI16 CX3CL1 LILRB1 PPM1K MICB XCL1 SPN ETS1 RHOF RPS6KA4 FLT3 PIPOX S1PR3 FXYD2 MS4A6A MX1 LILRA2 KLHDC7B FCGR2C CTLA4 CD72 MYBL1 NLRC4 CYSLTR1 SIGLEC6 ZNF101 SIGLEC9 PARP12 CR1 NCAPH2 GJD3 FCGR3B GCNT1 GNLY CSF2RB KCNAB2 APOL1 PYHIN1 CFI CLEC12A CD5 CPVL SP140 SNX20 LY9 ATP8B4 IDO2 NICOL1 TNFSF8 P2RY6 JAK2 ASF1B PLA2G2D PTPRE SLFN12 RGS19 SP110 SRGN TC2N HTRA4 TBX21 LGALS3BP DNAJC5B PRKCQ KRT6A TLR8 PLAC8 SPPL2A MAP3K8 GSDMD SH2D3C IL17RA CLEC4A CLEC4E RUNX3 RTN1 FAM20A PTGDR PDE4B OSMR RUNX2 ITPRIPL1 PFN1 ADAMTS1 GLIPR2 CISH SPRR4 GK3 KLRG1 EVI2B KIR2DL4 TRAT1 S100A8 HBD CD8B TYROBP RNASE2 KLK6 ST8SIA4 IKZF3 RNASE6 PDE3B IL7R HLA-G ZFP69 CCL5 SH2B3 LPIN2 CLEC10A GPR183 ZFY UCP2 AGAP2 VSIG1 ATF5 ADAMDEC1 MUC16 CYTH1 CD83 PARP14 IL15 LRG1 LILRA6 PKN1 GIMAP4 TNFRSF17 CNPY3 SIDT1 SSTR2 PNP GZMM CLC SAMHD1 BANK1 CCRL2 TOX BTN2A2 CCNA1 CHST11 PTPN1 CD2 TNF MNDA ADA NDC80 C2 IL26 PIK3AP1 P2RX4 TNFSF11 SERPINE1 LAT2 BIN2 SELP LAMP3 KLRK1 TIMP1 RIN3 EFHD2 BTN3A2 PSME2 TRABD2A LYN RAB39B RAB39A SLAMF6 RELT SFT2D2 CD40LG FBN2 ARHGAP9 SIRPG TAFA1 SFMBT2 DOCK8 EPOP CLEC4D SHISAL2A OASL TLR7 FAM111B APBB1IP GTSF1 ADAM19 CYRIA SELE IKBIP NLRC5 TBXAS1 GPR171 SORL1 P2RY13 NCOA7 FUOM HAVCR2 IFI6 RAB33A ARRB2 EAF2 RIPOR2 NELL2 ORAI2 CXCL17 TNFSF14 GPSM3 FLOT2 RASAL3 ZNF80 LPCAT1 SH3TC1 FAM78A LGALS2 ZYX HSD11B1 CD86 ZNF831 GAPT CCND3 ALOX15 IL33R GPR4 PAQR8 GPR55 NIBAN3 PTGER2 ACE2 THEMIS2 THBS1 CD27 GZMB PTPN6 VCAM1 PROCR SCT DUSP2 SUSD1 MCOLN2 HLA-DMB LGALS9 APOL3 DOK2 LILRB4 CD300LF TMEM176A KLF12 PPP6R1 SLC35F3 KIR2DL1 CYBB DENND1B IL1B MFNG CKLF RUBCNL CIITA CNDP2 JAML S100A12 PILRA HLA-DPA1 SIGLEC7 KCNE3 PSTPIP1 SNX10 TMEM156 CLEC2D ARHGEF1 FCER1G SAMD3 HSF5 ST3GAL1 POU2F2 KIR3DL1 ITGA5 LIPG ZBP1 THEMIS EMP3 LCN2 INPP5D ARL4C TNIP3 GIMAP6 TIPE2 JCHAIN APBA2 LAIR1 LYZ PACC1 NFKB1 ZAP70 GPX2 ATF3 XDH RPS6KA1 FCMR IFIH1 CYRIB APOL6 CTSZ ITGB2 ADAM8 DPH3 GPR84 IRF8 ADA2 TNFSF13 ACSL5 CCL8 TNFRSF9 ARHGAP25 GZMA TRIM21 HLA-DPB1 P2RY10 PGAP6 HVCN1 GPR19 PLD4 NABP1 TESPA1 PTP4A3 C1QC CD3D PLCL2 SPINK2 CD244 TLR1 CCL2 TMPRSS4 MARCKSL1 IL24 SHFL GLT1D1 CMKLR1 IFIT2 STYK1 CTSW NAGA RELB ITGAX OAS3 CD96 GPX1 IFI44 CALHM6 CNTRL LCK PARP10 GRAP2 IL27RA FKBP11 IL15RA IFITM3 GNGT2 ALPK1 LRRC8C HCK CARD9 CD200R1 CARD16 MYO1F TAGAP TMEM163 CYFIP2 VSIG4 ARHGAP22 SH3BGRL3 ZMYND15 FUT4 RASSF4 CSF1R ANXA2R ZNF792 RAB37 SQOR SLA KIR2DS5 NUP210 RAC2 CD48 ARSB HLA-DOA IPCEF1 CYBC1 MICAL1 SMCO4 BIRC3 CD80 SLC41A2 FERMT3 P2RX5 PIM2 CD3G NCR3 EVI2A NCEH1 RTKN2 ARID5A TRIM22 MMP1 HSD17B2 TMC8 IFITM1 LDLR INPP4A VOPP1 IKBKE PTAFR DYSF NCAPH BTN3A3 PGGHG IFNAR2 BAK1 RHOG PTPN7 KIF2A C11orf21 CR1L DTX3L HEATR9 PLCXD2 PIGR LDHB CARMIL2 IFIT3 SOCS3 CD79B CARD8 MILR1 SLAMF7 LAMP5 CATSPERB TNFSF10 MMP3 GRK6 C1QA CD52 BLM TNFRSF11B CLIC2 RNF19B HERC5 THY1 TTYH3 CASS4 AKNA IL10 CCN1 SECTM1 GMFG TCIRG1 SLFN5 KIR2DL5A MPEG1 VSIR SKAP1 CD6 NFKBID CD14 TFEC TRIM14 TXK PML CTRL ICAM3 CSF3R EBI3 PACSIN1 ITGAM CHST2 LTF IL32 CIMAP1B IL10RA FPR3 TRANK1 GADD45B UBA7 KLRD1 IFNG CCR1 PATL2 GPR18 CMTM7 TLR2 IL2RG TGM2 PSMA8 SLC16A3 CD1B SASH3 SIT1 CD226 PSMB10 ITGA4 IL3RA NOCT MS4A3 SUSD3 KCNA3 TIFAB CD33 C16orf54 CD274 CCL13 C3AR1 UBE2D1 FASLG FCRLA SPIB UTS2 AIM2 KCNE4 IL6R CEACAM21 PARP9 FAS WIPF1 VASH1 NEK6 CYBA CRTAM SEL1L3 SDC3 TSPAN32 SMCHD1 FMNL1 DDX60 ICOS GJA4 CMPK2 PLAUR ZNF267 SLCO5A1 TMPRSS3 ISG15 PIK3R5 VMP1 SIGLEC10 STK17B DENND2D CD40 PARVG TNFRSF14 HCST PIP4K2A ETHE1 EIF1AY C5AR1 HYOU1 TMC6 P2RY12 SHKBP1 HLA-DOB MAP4K1 ARHGDIB PPP1R16B ARHGAP30 CCDC102B CELF2 ADGRE5 LAG3 BACH2 SIGLEC5 PRR5L PARP15 PSME1 ARHGAP15 TNFRSF1B FOXP3 PARP8 AOAH GIMAP2 BATF3 TRPV2 C1orf54 DOCK11 TRAF3IP3 LY6E IGFLR1 TRIM5 NCF2 ARMH1 GIMAP5 NLRP7 UBE2S PCLAF LMNB1 CLEC4C GCH1 EIF2AK2 KIR3DL3 EVL INPP4B LYSMD2 JAKMIP1 SELL PPP1R18 NR4A3 CORO1A PVRIG PPT1 PIK3CG CACNA2D4 PTPRJ AKR1B10 ITGB7 MAN2B1 IRF4 IDO1 HLA-DMA LILRA1 SAMSN1 TBC1D10C SPI1 SLC25A19 LILRB2 GLIPR1 RFTN1 SP100 DRC2 FOSL1 ABI3 STEAP1 S1PR4 DENND4A ZNF683 CD28 KYNU RASGRP1 IFIT1 LIMD2 OLFM4 RASGRP2 NFKBIE TMEM106A MGAT4A TTC16 RAB20 PI15 SLC12A9 CST7 GALM STX11 DOK3 ANXA6 LILRA3 MSRB1 TNIP2 PIK3CD TOR4A CXCL2 APOBEC3B S100A7 TDO2 RGS18 LRP8 OAS2 FPR1 IL16 CXCL9 CYTIP GBP2 SLA2 TAPBP HLA-DQA1 PTPN18 DMXL2 PTPRCAP FCN1 PLA2G2A SH2D2A PSMA5 BST2 TMEM229B CD160 RASGEF1A RGL4 ELF4 XCR1 PLCB2 IL4I1 ICAM2 CX3CR1 SERPINA1 ENTHD1 ADGRE1 RGS16 LEF1 SAMD9L APOL2 MAP2K6 CD37 FYB1 KRT16 DENND1C CD53 AIF1 PCED1B MAP3K14 PRF1 LILRA4 NLRC3 WAS STAT5A DDX60L MX2 NFAM1 GRAP ALOX5AP TGFB1 TDRKH MT1M P2RY8 RSAD2 NETO2 SUCNR1 PLA1A HMOX1 PAG1 EOMES TASL KLRC3 ADORA3 CD3E CASP4 ADGRE2 GBP1 TMEM176B IL23A IRF1 SOCS1 RNF213 ALOX5 FGD3 CFB PRKCB GZMK GRN MVP ERMN NCKAP1L UPP1 ADAP1 SLC39A14 PRKX ART3 NLRP3 ITGAL RBP5 CD1C PSMB9 PTPN2 SCAMP5 HAPLN3 LY75 MMP12 CXCL8 XAF1 ST3GAL5 GIMAP7 PLSCR1 TAP2 IRF5 HSD3B7 SAA4 VAV1 JAK3 MYO1G GRINA ENPP4 RAVER1 RNF166 STAT1 RNF175 TRAF1 DUSP3 MEI1 PITPNC1 GNAI2 BCL3 ZFAT TAPBPL FCRL3 IRAG2 CD300A COL4A4 SCML4 DCANP1 HSH2D CLEC1A TCL1A HERC6 CCR7 PLCG2 CD8A HELB CD1D FGL2 ASRGL1 SLC2A6 LCP2 CCDC88A GIMAP8 LCP1 SCO2 TLR10 PDCD1LG2 APOBEC3G MTHFD2 CXCR6 IFI35 BCL2A1 CORO1B PSTPIP2 CXCR3 HK3 FCGR1A ACSL4 CD300C LAIR2 WDFY4 FXYD5 ARHGAP45 SERPINE2 OXNAD1 CSF2RA TYMP C1orf162 CCL19 ETV7 RARRES1 IFI30 MOB3A SERPINB9 LST1 LRRC25 NKG7 IL31RA IFIT5

Column: ltaa008_suppl_supplementary_table_3.xlsx-Sheet1-Saline-specific_inflammatory_module_genes
Caption: pathways associated with the innate immune system and interleukin signalling (Supplementary Fig. 1B and **Supplementary Table 3**)  Click here for additional data file
Genes (221): CEBPD PLA2G2A CCL19 S100A7 NFIL3 CH25H HEPHL1 S100A12 IL6 MT2A CD300LF LBP LTA PTGS2 TNFRSF6B IFI16 CCR5 SOCS3 MMP10 MMP12 ARC NEU4 B4GALT5 C3AR1 HCK FCN1 CCDC187 MMP9 PROK2 KRT16 SECTM1 SIRPB1 CCL11 CD300C VCAM1 CMTM2 CD300E HMOX1 USP17L1 IL4I1 MMP1 SIGLEC9 LILRB1 FPR1 OPN1SW TREM1 LILRB3 CD274 CLEC4D C5AR1 EGR4 TNF HAS3 ADGRE1 ZFP36 GLIS3 NABP1 NAMPT APOL2 UAP1 LDLR STEAP4 CCR1 TNFAIP6 MT1M CD80 FAM20C ADAMTS4 RFPL4B PLAU CALCA LILRA3 DRC11L IL1B NLRP6 MCEMP1 RELB S100A9 RUBCNL SERPINE2 OSM MT1A ITGAX CSF2RB LCN6 SERPINA1 CCL8 CCL4 CXCL6 GPR4 CCDC71L MMP3 FGR CYP27B1 CD300LB PTGIR SH2D2A SLC39A14 CCL3 SLC2A6 IL33R CCL7 MRGPRX4 LILRA6 MGAM CSF3 SAMSN1 PLAUR LILRA2 TREML4 SBK3 SELE GREM1 THBS1 NNMT BATF3 IFNK FCGR1A FFAR3 CXCL1 CEACAM3 SOD2 PLSCR1 ADGRG3 SLC20A1 TYMP BTNL3 ADAMTS9 HBEGF PLEK S100A8 ETV3L ADAMTS8 LILRA1 DCSTAMP NR4A1 SELL ANGPTL4 CCL1 BCL2A1 IL24 FFAR2 CEMIP2 SLAMF1 LILRB2 OSMR PDPN SERPINE1 SH2D5 C4A ADAMTS1 SBNO2 EPGN HAS2 PTX3 MMP13 LILRA5 CTSL CD180 IL20 ORM1 SRGN CRLF2 AEN TREML2 LILRB4 SLC2A3 CXCL3 CXCL8 TNFRSF12A MEDAG CSF3R CXCL5 GPR88 BATF FCGR2A C11orf96 CCL2 CFAP99 DOK5 VNN2 C2CD4B APOBEC3A FCGR3B CCL4L2 CXCR1 ADGRE3 USP17L4 FPR2 IL13 TMEM26 TNFRSF10C XIRP1 NR4A3 GADD45B SIGLEC12 ICAM1 AREG CCL20 STEAP1 FCAR ADAM8 FOSL1 GFPT2 HDC CYP24A1 TNFSF14 RGS16 JAK3 CXCL2 IL18RAP KRT6C A3GALT2 HAS1 TMEM95 BCL3 CASP5 CXCR2 CCN1 STON1-GTF2A1L IRF1
